Paper: PMC12138699
Gene lists read by software from the paper's tables and supplementary files (Rummagene). Names were converted to human gene symbols, whatever the organism studied; row order is not kept.

Column: ao4c10587_si_001.pdf-328-C1
Genes (10): C7, C2, C3, C12orf57, C9, C6, C4A, RLN2, HMX1, C5
